Gene lists read by software from the paper's tables and supplementary files (Rummagene). Names were converted to human gene symbols, whatever the organism studied; row order is not kept.

Genes (5): CD14 CD4 CD8A CR2 CD5
Column: fvets-09-868967.nxml--Unnamed_0
Caption: μL of the specific antibody dilution was added accordingly to the following scheme (see **Table 1**)  List of the antibodies in use, their specificity and dilutionCD5CD8CD4CD14CD11bCD21

Paper: PMC9326463
